Gene lists read by software from the paper's tables and supplementary files (Rummagene). Names were converted to human gene symbols, whatever the organism studied; row order is not kept.

Genes (92): PLEKHG7, OR13F1, SACK1H, SLC8B1, LSM7, POLR2A, TET2, PGC, HDAC10, RIMBP2, ANKRD34B, OR51A7, VAV2, CRACD, CDHR2, ARID1A, ADAMTSL3, BRWD1, TENT5A, INSRR, IMP3, KIT, SAXO2, TRPM6, GRM3, TSPAN17, ARHGEF11, DEPDC5, PTPRU, SLC16A8, SVIL, KRTAP5-5, CD163, ARSD, SLC19A1, NOL8, COG7, RREB1, TGFB1I1, PRB2, PRPF31, ELFN2, ZC3HC1, TAF5L, AKR1D1, FZD2, CSTPP1, ZNF12, PCK2, KIR2DL3, ELOVL1, OR51A2, TRPV4, ARHGEF10L, MRPL27, GPR45, SMTN, KRT84, TOMM40, EHBP1, TECPR2, SPINK5, PTEN, PRDM9, MBOAT7, KRTAP16-1, IQGAP2, SERINC2, ZNF860, DENND5B, POLR1C, TFAP4, NANOGNB, COPS7A, EPCIP, CRISP2, TOMM70, PDGFRA, ANKRD33B, SPEF1, THAP12, KCNAB2, MYH10, TRPV5, CACNG2, SMC5, LATS2, DAPK3, MYBPHL, THYN1, PDZD4, TCN1
Column: 12864_2015_1982_MOESM1_ESM.docx-4-Unnamed_7

Paper: PMC4630927
